Gene lists read by software from the paper's tables and supplementary files (Rummagene). Names were converted to human gene symbols, whatever the organism studied; row order is not kept.

Genes (5): CD274, CHGA, PDX1, PGR, SYP
Column: fonc-10-00831.nxml--Level
Caption: biopsies, on which morphological and marker distribution analysis is performed by immunohistochemistry (IHC) (29) (**Table 3**)  Immunohistochemical (IHC) biomarkers for PanNENs diagnosis, prognosis and treatment monitoringCHGASYPISL-2PGRPDX-1NESP55SSTR2aATRX/ DAXXPD-L1

Paper: PMC7267066
